Source: Rummagene, which extracts columns of genes from supplementary tables. Genes are given as human symbols even where the study used another organism, and not in the table's order.

Genes (5): CD81, NME5, RASSF7, FNDC3B, UIMC1
Column: f1000research-5-13765.nxml--Interactor
Caption: found to be under-expressed and FNDC3B and UIMC1 were found to be over-expressed ( **Table 3**)  Interacting genes that are differentially-expressed under Zika virus infection, along with fold-change and significant p-valuesFNDC3BNME5RASSF7UIMC1CD81

Paper: PMC5747333
